Paper: PMC3619141
Gene lists read by software from the paper's tables and supplementary files (Rummagene). Names were converted to human gene symbols, whatever the organism studied; row order is not kept.

Column: tpj201157a.nxml--Unnamed_0
Genes (12): ADRB1, ADRB2, BDNF, COMT, DRD2, DRD3, GRIN2B, HTR1A, HTR2A, HTR2C, HTR6, SLC6A4
